Paper: PMC7770202
Source: Rummagene, which extracts columns of genes from supplementary tables. Genes are given as human symbols even where the study used another organism, and not in the table's order.

Column: JSP2-3-e1124.nxml--Gene
Genes (5): NGF, CALCA, TRPV1, NTRK1, TAC1
